Gene lists read by software from the paper's tables and supplementary files (Rummagene). Names were converted to human gene symbols, whatever the organism studied; row order is not kept.

Genes (17): FAU, PSMD1, RPS13, RPS15, RPS17, RPS18, RPS19, RPS20, RPS21, RPS23, RPS24, RPS25, RPS26, RPS27, RPS28, RPS29, RPS5
Column: 40793_2022_447_MOESM1_ESM.xlsx-Table_S1-Unnamed_5
Caption: from 30 rivers in eastern China and located near urban or rural areas (Fig. **1**)  Additional file 1: TableS1. The detailed information ofsampling sites. Table S2. The alpha diversity of ARGs in this study. TableS3. The Mantel test between ARGs and bacteria (species) in each habitats. TableS4. The feactures of the network diagram of ARGs and bacterial communitiesin different habitats. Table S5. The Mantel test between ARGs and MGEsin each habitats. Table S5. The Mantel test between ARGs and MGEs in eachhabitats. Table S6. Co-occurrence of ARGs and MGEs on specific contigs. TableS7. Grouping nesting approach to find the drivers that lead to differencesin ARGs in different habitats

Paper: PMC9632137
